Paper: PMC4167525
Gene lists read by software from the paper's tables and supplementary files (Rummagene). Names were converted to human gene symbols, whatever the organism studied; row order is not kept.

Column: 12864_2014_6440_MOESM7_ESM.xlsx-Sheet1-Gene
Caption: to genotyping. 96 SNPs (divided evenly across the multiplexes) resulted in successful assays with >9**7**  Additional file 7: Table S3: SNPs included on the panel of 96 used to evaluate population substructure of cynomolgus macaques on Mauritius. Table also includes SNP location information including chromosome number and position, gene, gene region, and the flanking sequence. (XLSX 18 KB)
Genes (76): GPRC5C, HTR4, F2R, CRHR2, CYP7B1, GPR132, PRUNE2, P2RY14, TAS1R1, CXCR5, OR51E1, P3H3, GPR68, GPR183, FZD3, FSHR, CELSR3, CELSR1, GABBR2, BCL2L10, OPN5, CASP4, CIDEB, GIPR, GPR107, DRD3, CYP39A1, ADGRV1, GPR137, HTR2B, P2RY6, ADGRE1, GPR55, CYP24A1, BCL2A1, ADGRG3, P2RY11, HTR5A, SSTR1, MCL1, OPN3, GPR149, CYP2J2, MC4R, MRGPRG, GPR158, GPR20, CYP27C1, CYP4V2, CYP46A1, OXGR1, GRM8, ADGRG7, GPR161, ACKR3, ADGRF1, CCKBR, GPR139, ADGRA1, APAF1, ADGRL1, BIK, PROKR2, GCGR, CELSR2, GPR17, SCTR, GPRC5B, CYP2R1, LGR4, OPRK1, S1PR4, ADGRE3, PTGIR, P2RY1, GALR1
